Paper: PMC7908806
Gene lists read by software from the paper's tables and supplementary files (Rummagene). Names were converted to human gene symbols, whatever the organism studied; row order is not kept.

Column: 13148_2021_1030_MOESM2_ESM.xlsx-Network_node-Matching_Attribute; 13148_2021_1030_MOESM2_ESM.xlsx-Network_node-name; 13148_2021_1030_MOESM2_ESM.xlsx-Network_node-shared_name
Caption: When restricting the SHS analyses to 450 K, 1**2**  Additional file 2. Network nodes and network edges for the protein-protein interaction network
Genes (223): RPA2, PBX4, INSM1, ASS1, TTLL6, SHH, FZD10, FGF1, GRID1, ALDH2, FGF10, PTGDR2, HOXB3, EBF1, NPAT, HOXC6, AHRR, HK2, NCOR2, CEBPB, PRKAG2, ANKRD11, CBX6, CYB5R3, MEX3A, CDC5L, AGPAT1, NFATC1, POU3F2, NEUROG3, COL11A2, MAP1B, RPTOR, LYN, ANK2, P2RX5, SNRPN, PSD4, TCF21, THY1, NKX2-1, SHISA9, KLHDC8B, NIPAL2, IFT80, NR4A2, SULT2B1, BMI1, PRR16, TMEM67, DLG4, UPK1A, TBC1D30, CALCOCO1, IL21, PDLIM1, NEUROG2, ZNF395, FOXL2, PAX7, CRX, NKX6-1, GNAT1, STK32B, PPARGC1A, UNCX, EXOC6, API5, KALRN, PDE6A, PACRG, TRIB1, ZMIZ1, ZNF608, CFAP184, ACTA2, GRIN2B, CYP26C1, ERC2, SV2C, PRKAR1B, KHDRBS1, FIGN, EXT1, ACSS3, DBX1, POMC, CARTPT, ADPRHL1, TPBGL, BPI, MUC1, CBS, FAT1, THAP1, JUP, IL2RA, NUAK1, STX1A, CD53, PACSIN1, ADAMTS7, NELL1, GPR15, PDXK, USP36, MYC, PRDM16, BCL7A, TUBA1B, COL11A1, CD46, GABRB2, MTIF2, GATA4, ATN1, EDC3, RPS6KA2, PRDX1, ZFHX3, DDX4, QKI, SCNN1B, COL12A1, CPLX1, ATXN10, BRSK2, DIP2C, HOXC10, ADORA1, CSNK1D, CORO2B, FOXN1, TERT, TRIT1, CNTN4, IGFBP3, DGKI, CDC42BPB, HDAC4, VARS2, NODAL, SOX1, ADARB2, RSPO1, GALNT9, ATP8B4, ALLC, EN2, SOX17, ANO2, MUC5B, SCHIP1, ADAMTS9, GHDC, MELTF, ZBTB16, SPON2, PMEL, ST6GALNAC2, NUP98, CD180, DMRTA2, WT1, WDR83, EVX1, GBX1, MAD1L1, PDE1C, KCNG2, SMAD3, SND1, UBE2I, NKX2-6, GFI1, KIDINS220, RIC8B, GATA6, FAAP24, MYOM2, EFNA2, DCLRE1C, RBFOX1, BARHL2, KCNS3, MPRIP, SKI, DRGX, F2RL3, NEFM, HSPB2, PITPNM3, COL27A1, TRIM27, NOTCH1, WNT4, IFT140, NKX2-8, ZHX2, PPP2R1B, PRKN, ALPG, FHL2, FLT1, MLH3, SNAP25, APOBEC3A, GPC1, DLL1, NAXD, CSAD, DUSP29, VAX1, MAPK11, RPL23, KLF13, PRKAG3, SOX8, COL6A3, CCDC146, TNRC18, PLEKHH2, RPL38

Column: 13148_2021_1030_MOESM1_ESM.xlsx-Supplementary_Table_1-Unnamed_3
Caption: The elastic-net model for lymphatic–hematopoietic cancer selected **1**  Additional file 1. Hazard ratios (95% CIs) for lymphatic-hematopoietic, solid and overall cancers in the Strong Heart Study and the Framingham Heart Study
Genes (44): TRIT1, ADARB2, SOX1, MOV10L1, VXN, PRDX1, CALCOCO1, ANK2, PRSS36, CYP26C1, H1-1, ARPC1B, COL27A1, RLF, WT1, ARHGAP23, VAX1, COL11A1, DUSP29, PRKAG3, ILKAP, SH2B2, PLEKHH2, ZNF518B, ZMIZ1, CORO2B, SULT2B1, RIPOR2, GATA4, BCL7A, VGLL2, STK32B, DLG4, HOXC5, CNGA3, SCNN1B, PPARGC1A, NEUROG2, DLL1, UBE2QL1, PRDM16, DDHD1, MIIP, HSPB2

Column: 13148_2021_1030_MOESM1_ESM.xlsx-Supplementary_Table_2-Unnamed_3
Genes (90): UPK1A, FAT3, TMEM67, RSPO1, ACSS3, ANKMY1, ZBTB16, TRIM27, ZCCHC14, P2RX5, PPP2R1B, C1QL1, SOX8, EXT1, MUC5B, DGKI, TRIM15, DPF3, UBE2I, ACOT7, SPAG7, TATDN2, ABHD14B, PMEL, AMER3, RAP1GAP, NME4, FSD1, RPL38, CCDC146, COL11A2, GABRB2, F2RL3, MEDAG, GFI1, METTL16, HDAC4, ST6GALNAC2, SMAD3, SLFN12, FIGN, HEXIM2, UNCX, PCDHGA1, GNAT1, ZNF395, KLHDC8B, GRID1, CYB5R3, SCAND3, POU2F3, PDXK, DDAH1, GSC2, PACSIN1, NEFM, KLF13, GALT, NKX6-1, ZNF823, PCDHGA8, ADAD1, BOD1L2, USP45, WDR83, AHRR, ZNF827, IQCK, DCLRE1C, FOXI3, COL6A3, FGF1, TASP1, GALNT9, LDHD, QKI, WFDC1, ASS1, KCNS3, PRSS16, PRKAR1B, AJAP1, NODAL, PCDHB11, AMOTL2, POMC, HOXB3, ALLC, FHL2, ANKRD11

Column: 13148_2021_1030_MOESM1_ESM.xlsx-Supplementary_Table_3-Unnamed_3
Genes (60): KLHDC8B, COL18A1, ALLC, MYO1C, TMEM240, HDAC4, LILRA2, FOXC1, UNCX, DPF3, SAFB2, PUS3, GRID1, HEXIM2, TP73, FGF1, MKI67, ANKRD11, IRX4, CYRIA, RPL38, RAP1GAP, NMRAL1, DGKI, POTEA, MYC, PDXK, TATDN2, GALNT9, USP45, LDHD, MEGF6, NME4, QKI, FIGN, MEDAG, ACSS3, COL6A3, PCDHGA8, ARHGAP23, ADAD1, JUP, FHL2, GNAT1, PECAM1, DDAH1, CYB5R3, ANO2, ZNF823, PACSIN1, PIGM, GABRB2, TMEM67, ZNF836, ZBTB16, ZCCHC14, NCLN, F2RL3, PPP2R1B, WFDC1

Column: 13148_2021_Article_1030.nxml--Gene
Caption: by elastic-net were DVPs as well. We found 432 DVRs for lymphatic–hematopoietic cancers (Table **8**)  Top 15 Differentially Variable Regions for lymphatic–hematopoietic cancersFAM65BWT1SLC52A3BLCAPHOXA2NWD1LOC648987ETV3NFIXGLI2ARHGAP23PPP5D1FAM171A2ACSBG1RAI1
Genes (13): RIPOR2, ARHGAP23, FAM171A2, SLC52A3, WT1, NWD1, HOXA2, RAI1, GLI2, BLCAP, ETV3, NFIX, ACSBG1
